Paper: PMC2573398
Source: Rummagene, which extracts columns of genes from supplementary tables. Genes are given as human symbols even where the study used another organism, and not in the table's order.

Column: 12177_2008_9007_MOESM2_ESM.doc-0-GENE_SYMBOL
Caption: higher levels in retinal and choroidal endothelial cells, respectively. We retrieved genomic sequence encompassing **2**  List of genes and, if applicable, transcript variants with different TSS, that were significantly more highly expressed in human choroidal endothelial cells (doc 107 kb)
Genes (65): IRS2, KHDRBS3, EHD3, ADARB1, MEIS1, FABP4, BPTF, DUSP4, DIAPH2, SIX3, CETP, ALDH1A1, RDX, CLU, WASF3, ARRB1, SATB1, MAN1A1, MAF, SOCS2, HOMER3, RNASE1, EDNRB, LHX6, PLPP3, RGS20, DLG1, TSPAN12, SELP, MEF2C, SLCO2A1, FLRT3, CCND2, FGF13, HSD17B2, TGFBR3, ST8SIA4, ING3, TACSTD2, SEMA3A, CALCRL, LYVE1, VAV3, DNASE1L3, NASP, HEPH, MEIS2, GYPC, PCDH17, MGMT, BCHE, MYCN, LYPD1, HTR2B, AMPD3, SCD, ELK3, PDE2A, DHCR24, NFATC3, DAPK1, CRYL1, IVNS1ABP, AR, TSPAN5

Column: 12177_2008_9007_MOESM1_ESM.doc-0-GENE_SYMBOL
Caption: We retrieved genomic sequence encompassing 2,000 bp of the 5′ flanking promoter region and **1**  List of genes and, if applicable, transcript variants with different TSS, that were significantly more highly expressed in human retinal endothelial cells (doc 105 kb)
Genes (72): SLCO2B1, SOD2, IFI44L, KCNJ2, PLAUR, RTN1, ABCG2, CCL2, BST2, CYTL1, ISG15, LCP2, KCNN2, SELE, EDN1, CD44, SRPX2, MMP10, MAB21L2, EPB41L3, IFITM1, NNMT, MRC1, RGS3, HEY2, MSX1, TFPI2, PLLP, SLC1A1, VWA5A, PGF, TUSC3, VCAM1, FST, ABCG1, IER3, DPYSL3, GATA6, ISG20, MX1, PTGIS, IFIT1, TFRC, IL32, MRC2, ASPH, LTBP1, ICAM1, IL3RA, CXCL1, NOTCH4, PTGS2, PRND, CX3CL1, LIPG, SLC2A1, SULT1B1, LTB, CXCL6, GLIPR1, BMX, SERPIND1, FOXF1, IL6, IFI27, C1RL, NFE2L3, CLEC1A, NRN1, CPA3, SLC2A6, IL15RA

Column: 12177_2008_Article_9007.nxml--Total_number
Caption: in the promoter regions of differentially expressed retinal and choroidal genes. The algorithm detected **2**  Predicted cis-regulatory modules and constituent motifs, with possible identities of corresponding transcription factors as determined by TRANSFAC Professional, for genes that were highly expressed by human retinal or choroidal endothelial cells159ZF5SREBF1UnidentifiedZBTB7849FALZWT1Pax-4
Genes (5): BPTF, ZBTB14, ZBTB7A, SREBF1, WT1

Column: 12177_2008_9007_MOESM3_ESM.doc-0-GENE_SYMBOL
Caption: = 0.015, GTTCT; (2) high mobility group AT-hook 1 (HMGIY; p = 0.022), GGAAA; (**3**)  Gene association of the eight transcription factors corresponding to cis-regulatory motifs that were significantly differentially abundant in genes highly expressed in human retinal or choroidal endothelial cells. Each p value is indicated directly below its transcription factor. Genes that were more highly expressed in retinal endothelial cells are presented first and followed by genes that were more highly expressed in choroidal endothelial cells. Genes for which the promoter sequence did not contain one or more of these motifs were not included in the table. (doc 242 kb)
Genes (119): CXCL1, IL6, AMPD3, SLC2A6, SELP, HEY2, IER3, BPTF, TFPI2, LYPD1, SIX3, NOTCH4, SULT1B1, ALDH1A1, PTGS2, SELE, EDNRB, MYCN, NNMT, MSX1, SEMA3A, ABCG2, CRYL1, DUSP4, MX1, VWA5A, CLU, LIPG, VCAM1, LHX6, FOXF1, ISG20, BCHE, SLC1A1, HOMER3, SOD2, MAB21L2, FST, IFI44L, MMP10, SLCO2B1, CX3CL1, RGS3, ARRB1, SCD, SATB1, DIAPH2, PLPP3, FABP4, BMX, PGF, ADARB1, ABCG1, DHCR24, ISG15, MAN1A1, IL32, GATA6, VAV3, EDN1, IL3RA, CD44, IFI27, MEIS2, C1RL, SLCO2A1, MRC1, HSD17B2, IL15RA, TACSTD2, LTBP1, ICAM1, DPYSL3, CCND2, DLG1, SOCS2, PTGIS, HEPH, AR, IRS2, NASP, NRN1, IFITM1, RGS20, TFRC, NFE2L3, DAPK1, MEF2C, PDE2A, KHDRBS3, EHD3, PRND, CPA3, WASF3, IVNS1ABP, RTN1, KCNN2, MGMT, MAF, EPB41L3, GYPC, FGF13, MEIS1, TUSC3, ING3, CCL2, BST2, ELK3, TGFBR3, SLC2A1, ASPH, CALCRL, NFATC3, PCDH17, ST8SIA4, CXCL6, RDX, LCP2, KCNJ2
